Source: Rummagene, which extracts columns of genes from supplementary tables. Genes are given as human symbols even where the study used another organism, and not in the table's order.

Genes (8): DHCR7, FDPS, HMGCR, HMGCS1, HSD17B7, LSS, MVD, SREBF2
Column: 41467_2026_77495_MOESM8_ESM.xlsx-β_difference-Gene

Genes (8): DHCR7, EBP, FDPS, HMGCR, HMGCS1, LSS, MVD, SREBF2
Column: 41467_2026_77495_MOESM12_ESM.xlsx-Supplementary_Figure_5-Source_data_for_Supplementary_Figure_5a

Paper: PMC13658228
